Paper: PMC11261619
Gene lists read by software from the paper's tables and supplementary files (Rummagene). Names were converted to human gene symbols, whatever the organism studied; row order is not kept.

Column: jf4c01515_si_001.pdf-1-Receptor; jf4c01515_si_001.pdf-1-Haplotype
Genes (32): OR1A1, OR1A2, OR1B1, OR1C1, OR1D2, OR1D5, OR1E1, OR1E2, OR1F1, OR1G1, OR1I1, OR1J1, OR1J2, OR1J4, OR1K1, OR1L1, OR1L3, OR1L4, OR1L6, OR1L8, OR1M1, OR1N1, OR1N2, OR1Q1, OR1S1, OR1S2, OR2A1, OR2A12, OR2A14, OR2A2, OR2A25, OR2A4

Column: jf4c01515_si_001.pdf-2-OR2A4; jf4c01515_si_001.pdf-2-OR2A4-R238C_V250F
Genes (34): OR2A5, OR2A7, OR2AE1, OR2AG1, OR2AG2, OR2AJ1, OR2AK2, OR2AP1, OR2AT4, OR2B11, OR2B2, OR2B3, OR2B6, OR2C1, OR2C3, OR2D2, OR2D3, OR2F1, OR2F2, OR2G2, OR2G3, OR2G6, OR2H1, OR2H2, OR2J1, OR2J2, OR2J3, OR2K2, OR2L13, OR2L2, OR2L3, OR2L5, OR2L8, OR2M2

Column: jf4c01515_si_001.pdf-3-OR2M3; jf4c01515_si_001.pdf-3-OR2M3_1
Genes (27): OR2M4, OR2M5, OR2M7, OR2S2, OR2T1, OR2T10, OR2T11, OR2T12, OR2T2, OR2T27, OR2T29, OR2T3, OR2T33, OR2T34, OR2T35, OR2T4, OR2T5, OR2T6, OR2T7, OR2T8, OR2V1, OR2V2, OR2W1, OR2W3, OR2Y1, OR2Z1, OR3A1

Column: jf4c01515_si_001.pdf-4-OR3A2
Genes (28): OR3A2, OR3A3, OR4A15, OR4A16, OR4A47, OR4A5, OR4B1, OR4C11, OR4C12, OR4C13, OR4C15, OR4C16, OR4C3, OR4C45, OR4C46, OR4C5, OR4C6, OR4D1, OR4D10, OR4D11, OR4D2, OR4D5, OR4D6, OR4D9, OR4E2, OR4F15, OR4F17, OR4F21

Column: jf4c01515_si_001.pdf-4-OR3A2_1
Genes (27): OR3A3, OR4A15, OR4A16, OR4A47, OR4A5, OR4B1, OR4C11, OR4C12, OR4C13, OR4C15, OR4C16, OR4C3, OR4C45, OR4C46, OR4C5, OR4C6, OR4D1, OR4D10, OR4D11, OR4D2, OR4D5, OR4D6, OR4D9, OR4E2, OR4F15, OR4F17, OR4F21

Column: jf4c01515_si_001.pdf-5-OR4F3_4F16_4F29; jf4c01515_si_001.pdf-5-OR4F3_4F16_4F29-R310K
Genes (30): OR4F5, OR4F6, OR4K1, OR4K13, OR4K14, OR4K15, OR4K17, OR4K2, OR4K5, OR4L1, OR4M1, OR4M2, OR4N2, OR4N4, OR4N5, OR4P4, OR4Q3, OR4S1, OR4S2, OR4X1, OR4X2, OR5A1, OR5A2, OR5AC2, OR5AK2, OR5AN1, OR5AP2, OR5AR1, OR5AS1, OR5AU1

Column: jf4c01515_si_001.pdf-6-OR5AU1; jf4c01515_si_001.pdf-6-OR5AU1-L117F_I299V
Genes (28): OR5B12, OR5B17, OR5B2, OR5B21, OR5B3, OR5C1, OR5D13, OR5D14, OR5D16, OR5D18, OR5F1, OR5H1, OR5H14, OR5H15, OR5H2, OR5H6, OR5I1, OR5J2, OR5K1, OR5K2, OR5K3, OR5K4, OR5L1, OR5L2, OR5M1, OR5M10, OR5M11, OR5M3

Column: jf4c01515_si_001.pdf-7-OR5M8
Genes (33): OR5M9, OR5P2, OR5P3, OR5T1, OR5T2, OR5T3, OR5V1, OR5W2, OR6A2, OR6B1, OR6B2, OR6B3, OR6C1, OR6C2, OR6C3, OR6C4, OR6C6, OR6C65, OR6C68, OR6C70, OR6C74, OR6C75, OR6C76, OR6F1, OR6J1, OR6K2, OR6K6, OR6M1, OR6N1, OR6N2, OR6P1, OR6Q1, OR8U3

Column: jf4c01515_si_001.pdf-7-OR5M8_1
Genes (34): OR5M9, OR5P2, OR5P3, OR5T1, OR5T2, OR5T3, OR5V1, OR5W2, OR6A2, OR6B1, OR6B2, OR6B3, OR6C1, OR6C2, OR6C3, OR6C4, OR6C6, OR6C65, OR6C68, OR6C70, OR6C74, OR6C75, OR6C76, OR6F1, OR6J1, OR6K2, OR6K3, OR6K6, OR6M1, OR6N1, OR6N2, OR6P1, OR6Q1, OR8U3

Column: jf4c01515_si_001.pdf-8-OR6S1
Genes (29): OR6S1, OR6T1, OR6V1, OR6X1, OR6Y1, OR7A10, OR7A17, OR7A5, OR7C1, OR7C2, OR7D2, OR7D4, OR7E24, OR7G1, OR7G2, OR7G3, OR8A1, OR8B12, OR8B2, OR8B3, OR8B4, OR8B8, OR8D1, OR8D2, OR8D4, OR8G1, OR8G5, OR8H1, OR8H2

Column: jf4c01515_si_001.pdf-8-OR6S1_1
Genes (28): OR6T1, OR6V1, OR6X1, OR6Y1, OR7A10, OR7A17, OR7A5, OR7C1, OR7C2, OR7D2, OR7D4, OR7E24, OR7G1, OR7G2, OR7G3, OR8A1, OR8B12, OR8B2, OR8B3, OR8B4, OR8B8, OR8D1, OR8D2, OR8D4, OR8G1, OR8G5, OR8H1, OR8H2

Column: jf4c01515_si_001.pdf-9-OR8H3
Genes (32): OR10A2, OR10A3, OR10A4, OR10A5, OR10A6, OR10A7, OR10AD1, OR10AG1, OR10C1, OR10D3, OR10G2, OR10G3, OR8H3, OR8I2, OR8J1, OR8J3, OR8K1, OR8K3, OR8K5, OR8S1, OR8U1, OR8U8, OR8U9, OR9A2, OR9A4, OR9G1, OR9G4, OR9G9, OR9I1, OR9K2, OR9Q1, OR9Q2

Column: jf4c01515_si_001.pdf-9-OR8H3_1
Genes (30): OR10A2, OR10A3, OR10A4, OR10A5, OR10A6, OR10A7, OR10AD1, OR10AG1, OR10C1, OR10D3, OR10G2, OR10G3, OR8I2, OR8J1, OR8J3, OR8K1, OR8K3, OR8K5, OR8S1, OR8U1, OR8U8, OR8U9, OR9A2, OR9A4, OR9G1, OR9G4, OR9G9, OR9I1, OR9Q1, OR9Q2

Column: jf4c01515_si_001.pdf-10-OR10G4
Genes (28): OR10G4, OR10G6, OR10G7, OR10G8, OR10G9, OR10H1, OR10H2, OR10H3, OR10H4, OR10H5, OR10J1, OR10J5, OR10K1, OR10P1, OR10Q1, OR10R2, OR10S1, OR10T2, OR10V1, OR10W1, OR10X1, OR10Z1, OR11A1, OR11G2, OR11H1, OR11H12, OR11H2, OR11H4

Column: jf4c01515_si_001.pdf-10-OR10G4_1
Genes (26): OR10G6, OR10G7, OR10G8, OR10H1, OR10H2, OR10H3, OR10H4, OR10H5, OR10J1, OR10J5, OR10K1, OR10P1, OR10Q1, OR10R2, OR10S1, OR10T2, OR10V1, OR10W1, OR10X1, OR10Z1, OR11A1, OR11G2, OR11H1, OR11H12, OR11H2, OR11H4

Column: jf4c01515_si_001.pdf-11-OR11H6
Genes (28): OR11H6, OR11L1, OR12D2, OR12D3, OR13A1, OR13C2, OR13C3, OR13C4, OR13C5, OR13C8, OR13C9, OR13D1, OR13F1, OR13G1, OR13H1, OR13J1, OR14A16, OR14A2, OR14C36, OR14I1, OR14J1, OR14K1, OR51A2, OR51A4, OR51A7, OR51B2, OR51B4, OR51B5

Column: jf4c01515_si_001.pdf-11-OR11H6_1
Genes (27): OR11L1, OR12D2, OR12D3, OR13A1, OR13C2, OR13C3, OR13C4, OR13C5, OR13C8, OR13C9, OR13D1, OR13F1, OR13G1, OR13H1, OR13J1, OR14A16, OR14A2, OR14C36, OR14I1, OR14J1, OR14K1, OR51A2, OR51A4, OR51A7, OR51B2, OR51B4, OR51B5

Column: jf4c01515_si_001.pdf-12-OR51B5; jf4c01515_si_001.pdf-12-OR51B5-G5S_I102T_P160L
Genes (31): OR51B6, OR51D1, OR51E1, OR51E2, OR51F1, OR51F2, OR51G1, OR51G2, OR51I1, OR51I2, OR51L1, OR51M1, OR51Q1, OR51S1, OR51T1, OR51V1, OR52A1, OR52A5, OR52B2, OR52B4, OR52B6, OR52D1, OR52E1, OR52E2, OR52E4, OR52E5, OR52E6, OR52E8, OR52H1, OR52I1, OR52I2

Column: jf4c01515_si_001.pdf-13-OR52J3
Genes (17): OR52J3, OR52K1, OR52K2, OR52L1, OR52M1, OR52N1, OR52N2, OR52N4, OR52N5, OR52R1, OR52W1, OR56A1, OR56A3, OR56A4, OR56A5, OR56B1, OR56B4

Column: jf4c01515_si_001.pdf-13-OR52J3_1
Genes (16): OR52K1, OR52K2, OR52L1, OR52M1, OR52N1, OR52N2, OR52N4, OR52N5, OR52R1, OR52W1, OR56A1, OR56A3, OR56A4, OR56A5, OR56B1, OR56B4
